Source: Rummagene, which extracts columns of genes from supplementary tables. Genes are given as human symbols even where the study used another organism, and not in the table's order.

Genes (5): G6PC1 GAPDH PCK2 SLC2A2 SLC2A4
Column: 40643_2022_579_MOESM1_ESM.docx-0-Gene

Paper: PMC10992422
